Paper: PMC10515787
Gene lists read by software from the paper's tables and supplementary files (Rummagene). Names were converted to human gene symbols, whatever the organism studied; row order is not kept.

Column: nihpp-2023.09.11.557138v1.nxml--kinase_name
Caption: bind to different (or multiple) kinase conformations depending on construct length, phosphorylation or mutations (**Table 2**)  Examples of orthosteric protein kinase ligands that bind to different kinase conformationsCAMK1MAPK6AurANEK7MAP3K5MAK4K1
Genes (8): BRAF, BTK, IRAK4, JAK2, MAP2K1, NTRK1, PIM1, STK24
